Paper: PMC10849790 (part 3 of 7)
Source: Rummagene, which extracts columns of genes from supplementary tables. Genes are given as human symbols even where the study used another organism, and not in the table's order.

Column: CPR-57-e13545-s005.xlsx-muscle_progenitor_vs_myoblast1S-label
Genes (12): CANX, NOP16, RNF130, TPM1, CAPZB, ASPM, SRSF7, RPS24, RBM24, PDIA6, CCT8, PMP22

Column: CPR-57-e13545-s005.xlsx-muscle_progenitor_vs_myoblast2S-gene_short_name
Genes (565): ATP5ME, RPLP0, RPS28, ALDOC, MAGOH, ATP5MC1, TOMM7, MRPL9, ZC3H15, SSB, RPL18A, MYF5, ATP5PF, PRELID1, UBA52, SNRPN, MRPS21, BTF3L4, RPS16, PFDN5, PGLS, TIMM17B, HSP90B1, PSMD6, NUDT16L1, COX6A1, VCAN, ARGLU1, RPL39L, RANBP1, ZC3H13, TIMP2, TPM1, UQCR11, CCND1, PSMD2, H2AZ1, COX7C, DCN, CSNK1A1, NDUFB5, DYNC1H1, HSP90AA1, TOMM20, RPL21, ERH, GPI, TBL1X, CACYBP, LMNA, RPL38, PRDX1, EBNA1BP2, THY1, SPTBN1, LLPH, GAPDH, ATP5PB, HNRNPA1, RPL17, FGFR4, SOD1, CCT2, TPM3, TMEM9B, PIN4, FERMT2, MRPL12, PNN, CDKN1B, CD99, RAB7A, GPC1, NSA2, RPL5, CSRP1, NUCKS1, NUCLEOLIN, PRRC2C, TOMM40L, NDUFA10, NDUFB3, PNISR, VCP, GNL3, PPIB, NHP2, RACK1, SVBP, COX5B, RPS10, SMARCA5, ATP1A1, SUMO3, MRPL28, GLO1, EIF4A3, RPL11, SMDT1, POLR2F, MRPL35, NAP1L1, RAB6A, RBM10, UQCRC2, PNRC1, PARP1, UQCR10, SRP14, ITGB1, RAB1B, COL1A2, ATP5MK, MRPL18, PAFAH1B1, YBX3, PPIG, NDUFA5, RALBP1, RPS17, SERBP1, RPS4Y1, EIF6, VAPB, RPS27A, NDUFB2, RPL26L1, NASP, PTP4A2, CD81, NDUFB9, FKBP1A, UQCRQ, RPL13, RPL35, RTF1, RPS14, MRPL57, GSTM3, PSMC5, SUB1, CSRP2, FAM133B, PSMB1, MSN, AKAP9, C1QBP, BZW2, EIF3F, RPL14, SNRPD1, BCAP31, COX7A2, PRPF40A, EIF5, MDH2, RPS24, RPL34, THOC7, CRIP1, RPL36, CSNK2A1, H3-5, RPL7A, PSMD1, HSPA8, COL5A1, RPL23, SRSF7, SUMO2, BASP1, NDUFC2, PSMD12, AIMP1, SYNCRIP, UCHL5, MAIP1, EDF1, EEF1B2, LDHA, EIF3D, TMSB4X, NDUFA13, CANX, SNRNP27, ATOH8, MICOS13, PRKAR1A, EIF3G, EIF1, RPL22L1, HNRNPAB, MYH9, CKB, CHCHD10, PSMD3, ARCN1, SRSF11, YWHAB, EIF5B, COL1A1, TPM2, RBIS, HDLBP, CYCS, PSMC2, EMP1, KARS1, STMP1, YBX1, EIF3H, RPS13, RPL19, NDUFS5, SNAPIN, DNAJA2, METAP2, TNNC1, S100A4, UBE2N, PSMA4, NDUFV2, NDUFS7, HSBP1, JMJD1C, TCOF1, COL6A3, NDUFB1, PPIL1, RPS19, COX17, MBNL3, IFT20, PSMD7, LAMB1, RPL4, RPL37A, TMSB15B, TPI1, RBX1, NIP7, NDUFB8, RPS6, TOMM6, RAN, IPO5, ADH4, DNAJC2, CST3, CALM1, UQCRHL, GHITM, SMARCE1, SLC25A3, RPL29, FXYD6, VIM, MRPL43, S100A6, ZNF706, COL4A1, POMP, SMARCA2, FDPS, SSBP1, EIF1AX, NDUFB10, PPID, NDFIP1, STMN1, NDUFB7, SLC25A5, HSPE1, TIMM13, EEF1A1, FAU, KPNB1, ACAD9, HSPA9, SAT1, RPL27, RPIA, SNU13, NOP56, RPS23, DYNLRB1, ACTB, RPL32, SLIRP, RPL7L1, HYPK, RPL36AL, UBE2D3, UQCRC1, PSMA5, RPS3, TAX1BP1, SKP1, SSR2, HSPD1, RPL9, PFDN2, RPL22, ATP5MF, SNRPE, EIF3E, MAPRE1, LUC7L3, RPL3, ASNS, PSMA2, RPL12, EIF4EBP1, HMGB1, CWC15, PSMB6, HMGB3, TCP1, UBE2D2, PSMA6, RAB2A, THRAP3, TMED10, PLOD1, RPS21, CCT5, MRPL51, MDK, PPP1CA, RPL23A, BRI3, RPL35A, ARPC4, DSTN, NDUFA6, SPCS1, SNRPD3, TBCA, NDUFA8, HSPB1, MRPL33, MRPL23, PTBP1, RPN1, SAP18, RAD23A, AP3S2, CD47, HDGF, BUD31, MRTO4, BTF3, PDIA3, GLRX5, FTH1, EIF2S2, EPRS1, ATP6V0C, NOP53, NDUFAB1, HSP90AB1, EIF5A2, RPL6, COX6C, KPNA4, SLC25A6, CAPZA1, DDX27, RPSA2, EEF1D, PUM1, CALM2, LDHB, RPS20, RPL8, RPS29, RNF130, EIF4G2, NOP58, IPO7, PFDN1, S100A10, ATP5F1D, HM13, NPM1, GNG5, COPE, PHLDA2, TXN, CDV3, CBX3, CCNI, TIMP3, KHDRBS3, RPL37, PPDPF, ARL1, MYH10, PRDX4, COXFA4, HNRNPH3, TNNC2, EIF3A, CTSV, EEF2, NUS1, TCF12, PSMB4, RPL7, IMPDH2, ID1, RPL24, PPIA, PDGFA, SRSF3, PDCD5, WDR3, SERP1, H3-3B, ENO1, ATP5F1C, NDUFB6, SRRM1, TPT1, NEXN, TNNI2, RPS8, EIF2S3, EIF3I, TMED2, DDX46, TIMM44, HNRNPDL, RPS12, BZW1, CCT6A, HNRNPH2, ATOX1, DDX5, TNNT3, DST, ANP32B, ARPC2, NTMT1, ANXA2, BRD2, RPN2, CDC5L, HYOU1, U2AF1, ATRX, URM1, LAMTOR2, LYAR, PSMB7, PABPC1, RPL15, DNAJC8, HDAC2, COX4I1, GNAI2, RPS7, NDUFS3, ZNF593, SPEN, SFPQ, TGFB2, DLGAP4, CCT8, RPS2, PGK2, NDUFS8, RPL10A, PDGFD, RSL24D1, MANF, ACTG1, EIF2S1, MYL12A, RBM39, RPS15, MICOS10, MCTS1, DBI, RPL31, ATP5MJ, RPS3A, RPL27A, PSMD4, DNAJC7, VDAC2, WAS, RPLP2, EIF3L, DAD1, HNRNPU, ATP5PD, NCOR2, GCLM, HNRNPA2B1, SPTAN1, PRDX3, DKC1, GPX4, EIF3M, RPLP1, MRAS, ACTC1, REEP5, ALYREF, NDUFV3, PSMB3, PHB1, POLR2L, ATP5F1B, PPA1, CHURC1, COX7B, HNRNPR, KDELR2, CHMP4B, SEC61B, SPCS3, NAP1L4, RDX, HNRNPA3, PSMA7, PSMC6, AARS1, NMRK2, PSMA3, HINT2, BSG, APLP2, ATP5MC3, NDUFB4, SNRPF, H2AZ2, UBL5, JPT1, RPL30, CDH15, ZNF207, UQCRB, HSPA5, ARPC1B, SEC61G, PFDN6, TRA2B, COX5A, SET, ROMO1, GTPBP4, RPS11, PSMB2, NPM3, FKBP3, PPFIBP1, EIF3J, PSMC3, CAPZB, NME2, TMEM258, POLR2E, RPS15A

Column: CPR-57-e13545-s005.xlsx-muscle_progenitor_vs_myoblast2S-label
Genes (16): CCND1, LLPH, RPS24, FXYD6, ZNF706, SAT1, TPM1, EIF3H, CCT8, PLOD1, IFT20, NEXN, RAD23A, YBX3, HNRNPDL, TPM2

Column: CPR-57-e13545-s005.xlsx-muscle_progenitor_vs_myoblast3S-gene_short_name
Genes (571): RBX1, RPS15A, ACTG1, MRPL35, PFDN5, SERP1, SSBP1, EIF5, NOP58, RPL32, COL4A1, EIF4G2, ALDOC, ARPC4, HSPD1, ATP1A1, EMP1, EBNA1BP2, TNNI1, SLC25A6, ARL1, HYOU1, RPL17, HNRNPA1, PSMC2, RPS15, RPS2, PACSIN3, UBE2H, THRAP3, NPM1, NDUFA10, EIF1AX, COL1A2, TNNT2, TXNDC17, PRDX3, RPS21, MRPL28, ID1, KDELR2, ACAD9, ATIC, RAD23A, TMEM258, SNRPE, SPCS3, SMDT1, NUCKS1, CD47, UBE2F, RBIS, RPL7, RBM38, TMED10, EPRS1, S100A10, MRTO4, HSPA8, AP3S2, ATP5F1B, CALM2, RPS4Y1, CAVIN4, HDAC2, OAZ1, TOMM7, PDIA6, RPS24, COL5A1, IFT20, ARPC2, RPL26L1, EEF1B2, SOD1, SNRNP27, RPS7, PARP1, TOMM6, SPCS1, CD81, MRPL33, NUS1, EIF1, CD99, PFDN1, PDCL3, SEC61B, TMED2, SNRPF, UQCRC1, PIN4, ANKRD1, NOP56, PDIA3, HSBP1, NEXN, UQCRB, RPLP1, FERMT2, GHITM, PGK2, NSA2, ATP5F1C, DES, SNRPD3, GNG5, ERH, KPNA4, RPS28, SET, WDR1, U2AF1, REEP5, ATOH8, TNNC1, NDUFB5, VIM, MYH15, COXFA4, RAB1B, DYNC1H1, TGFB2, NDUFV2, MAIP1, CRYAB, GPC1, PNRC1, ADH4, RPS16, VCP, TOMM40L, EIF2S1, PSMA3, MRPL18, POLR2L, SERBP1, PDGFD, MCTS1, COL6A3, VDAC2, PPA1, SNU13, RPL37, NDUFA13, ANP32B, NDUFAB1, PSMA6, PPDPF, RPS27A, ACTC1, DSTN, CWC15, EIF6, TBL1X, EIF5B, PABPC1, ATP5MC1, HSPE1, NDUFB7, NDUFB4, ATP5PD, RPS3A, LDHB, PPIL1, MRPL9, HSPB1, COX7B, BZW1, LLPH, PSMB1, RPL22L1, MDK, HDGF, MRPL12, NME2, TBCA, MYH10, RPL35A, HDLBP, TIMM13, COX6A1, MAPRE1, ETFA, RPL22, NDUFS7, RPL23, NDUFS5, DKC1, COX7C, CIAO2B, APLP2, RPS14, CBX3, RPL30, PSMD6, IER3IP1, TIMM44, UQCRQ, SNRPD1, RPL39L, SKP1, PSMB4, CST3, TPM2, RPS13, VAPB, RPS20, CAPZA1, PSMB3, RPS3, NDUFS8, SSR2, GCLM, H2AZ2, PSMC6, RPL35, RPL31, COX5A, ILF2, COX4I1, RPL37A, TMSB4X, PFDN6, SUB1, GADD45A, URM1, RPL18A, ENO1, IMPDH2, FXYD6, HMGB1, DBI, PRKAR1A, HNRNPH3, POLR2E, DLGAP4, COX6C, PSMD4, ATP5MC3, NDUFB1, RPL21, UQCR10, STMN1, PSMA5, TXN, PHB1, DAD1, ACTB, PNN, UBA52, PRDX4, MRPL24, RPL9, CHCHD10, RALBP1, CSRP2, ATP5PB, HSPA9, SUMO2, EIF3H, DNAJA2, RPS23, COX17, GAPDH, MRPL23, LAMTOR5, DDX5, ZC3H15, EEF1A2, CHMP4B, NDFIP1, RPL3, BSG, TCF12, GPI, PLOD1, RAB7A, TMSB15B, FDPS, BRI3, ACTA1, WAS, HSP90B1, NDUFA12, CDC5L, RPL29, YBX3, RACK1, LAMTOR2, THOC7, FTH1, NACA, CSRP1, CACYBP, GSTM3, FGFR4, NDUFV3, HM13, RPS11, BCAP31, TIMP2, PSMD1, PNISR, PSMD7, RANBP1, EIF3A, RAB6A, HSP90AA1, TCP1, MYF5, PSMA4, AKAP9, CCT8, NDUFA5, SAT1, MT4, TNNT3, RPL36AL, CYCS, SNRNP25, MRAS, RPL7L1, EIF3M, GADD45B, FAM133B, HSP90AB1, PPIG, PSMA2, HNRNPDL, ITGB1, AIMP1, MANF, HSPA5, ATP5F1D, PSMB2, SNRPN, PHLDA2, EEF2, POLR2I, RPS6, TIMM17B, SAP18, TPM3, NDUFB9, RPL5, TMEM9B, EIF3F, PPIB, ATP5PF, H3-3B, RPL13, EIF2S3, THY1, HINT2, MRPS24, HNRNPA3, RPL12, CCT2, ZNF593, RPIA, RPL14, EIF3G, EIF3I, ROMO1, RPL4, NIP7, HNRNPAB, PSMD2, ARCN1, NUCLEOLIN, IPO5, MYH9, EIF3D, TCOF1, CCT5, CCT6A, H2AZ1, RPL10A, RPL27A, DYNLRB1, HYPK, RNH1, PSMC5, COL1A1, PTP4A2, EDF1, HNRNPA2B1, RAB2A, GTPBP4, RPL11, EIF3L, NCOR2, ATP5MK, FAU, GLRX5, RPL34, CHURC1, SPTAN1, NDUFB8, EEF1D, BZW2, RPLP0, NDUFS3, HNRNPH2, C1QBP, MICOS13, MRPL51, PRELID1, TPI1, TNNC2, CKB, BUD31, PSMB7, SPTBN1, SLC25A5, NDUFB3, NPM3, KARS1, TRA2B, RPL38, RPN1, SRSF7, PSMA7, H3-5, HNRNPU, EIF2S2, DST, RPL19, CAPZB, USO1, NDUFA8, NAP1L1, ATOX1, OCM2, MYL12A, IPO7, CDKN1B, GLRX3, PGLS, EIF5A2, UBE2N, MRPS33, RPS19, CALM1, PSMD3, METAP2, CCNI, RPSA2, COX5B, SDHAF2, RPL15, RAN, SFPQ, NTMT1, MYL11, SEC61G, MRPL43, MYL1, BTF3L4, SUMO3, PDCD5, RPS29, GPX4, YBX1, RPL36, STMP1, GRN, SLIRP, ALYREF, DNAJC7, S100A6, TNNI2, EIF4EBP1, CANX, MRPS21, PPP1CA, RDX, PRRC2C, RPS12, NDUFB10, SRP9, UBL5, PPFIBP1, DNAJC2, RPL23A, RPS10, HNRNPR, ATP6V0C, TMEM223, NUDT16L1, EIF3J, MBNL3, FKBP1A, NDUFC2, COMMD4, CDV3, ACAA2, RPS17, UQCRC2, MAGOH, CDH15, NMRK2, PRDX1, PSMB6, POLR2F, BASP1, NDUFB6, UBE2D3, PFDN2, RPL24, MDH2, KPNB1, HMGB3, RPL27, TPM1, GLO1, RSL24D1, ATP5ME, EIF3E, NOP53, MCRS1, JPT1, RPL7A, MSN, TOMM20, TIMM10, RPLP2, PSMC3, MICOS10, AARS1, ATRX, NHP2, COX7A2, RPL6, NDUFB2, PSMC1, POMP, RBM24, UBE2D2, ZNF207, SRP14, PPIA, SSB, ATP5MF, FKBP3, ANXA2, MPC2, PSMD12, YWHAB, ATP5MJ, RPL8, BTF3, FABP3, TPT1, SMARCE1, UQCRHL, NDUFS4, SVBP, DNAJC8, SYNCRIP, UQCR11, SLC25A3, NDUFA6, COPE, ZNF706, EEF1A1, RPS8, MRPL57, SNAPIN, NCAM1

Column: CPR-57-e13545-s005.xlsx-muscle_progenitor_vs_myoblast3S-label
Genes (12): PARP1, TPM1, CAPZB, MYH15, TPM3, PSMD12, RPS24, ATP5F1C, ITGB1, CCT8, TPM2, NCAM1

Column: CPR-57-e13545-s005.xlsx-muscle_progenitor_vs_myocyteSJ-gene_short_name
Genes (622): LLPH, IPO5, HNRNPAB, S100A10, COL1A2, RPS15A, GTPBP4, POLR2L, WIPF1, NTMT1, CD81, SPTBN1, RACK1, S100A6, FKBP3, COX5A, C1QBP, RAB2A, TGFB2, PENK, FKBP1A, RPS24, NDUFB8, BUD31, SPEN, RPS20, PARP1, H2AZ2, COX4I1, NDUFB9, SAT1, CRYAB, BASP1, HSBP1, AARS1, NUS1, SUB1, DNAJC8, KPNB1, MCTS1, RBX1, NDUFA13, TAX1BP1, BTF3, CANX, SRRM1, EIF4EBP1, RPL27A, MRPL18, ATP1A1, SRSF5, ATP6V0C, RPS8, PGK2, CSRP2, GNL3, IFT20, HYPK, RPL34, ACAD9, HSP90AB1, JPT1, RPL37A, TPM1, DSTN, PNRC1, CACYBP, BRD2, CDH15, COX7A2, PSMB6, RPS3, SYNCRIP, DCN, PHLDA2, UQCRC1, RPS11, PRELID1, NDUFB5, PFDN5, RPL12, YBX3, NPM3, CAPZB, CCT2, ALYREF, RBM24, ID1, HSPG2, EIF1AX, DBN1, PPIL1, CCND1, UBE2G2, RAB1B, PPDPF, COX7C, ANP32B, RPL11, SLC25A6, RPL30, CKB, DLGAP4, GSN, RPS23, ADH4, EPRS1, GLO1, MRPL51, TRA2B, EIF3D, PSMA1, ATP5MC1, GNG5, ATP5PB, RPL19, RPLP2, RBM38, U2AF1, MCRS1, BTF3L4, RPL32, ACTB, WDR3, PPFIBP1, MYOD1, CHURC1, STMP1, FTH1, SSBP1, HNRNPA1, MRPL43, HSP90AA1, TIMM10, SNU13, AIMP1, TOMM40L, CWC15, RAB7A, NDUFS8, SNX1, MYF5, SRP14, FXR1, HDLBP, H2AZ1, MRPL44, TIMM17B, COX5B, BZW2, SDHAF2, RNF130, RPL15, REEP5, SEC61B, ATP5MC3, HSPE1, NACA, RANBP1, COL1A1, SNRPF, NDUFB10, SFPQ, VCAN, RPL7A, EDF1, TOMM7, NAP1L1, GSPT2, CSRP1, DNAJC2, DDX27, RPS17, YWHAB, RPS15, TMEM258, EIF4A3, ATRX, EIF3F, RPS28, MRPS11, POLR2F, MRPS24, TMSB4X, HNRNPR, ERH, NDUFS7, SNRPD1, RSL24D1, RPL7, NDUFS3, ARPC2, PAIP2B, SLC25A3, WAS, PFDN1, DDX5, EIF3J, SRSF7, ARPC1A, RPL6, THRAP3, PSMD7, PDCL3, SEC11A, CBX3, ACTC1, MANF, MICOS13, ECI1, UQCR10, FXYD6, MYL12A, ARGLU1, TXNDC17, STMN1, PSMD2, CNPY3, ILF2, CYCS, ARL1, PSMD6, RPS14, RPL35, SERBP1, RBM39, HSPA8, COL6A3, EEF1D, TMEM223, SNRPN, LMNA, NIP7, METAP2, VAPB, CDKN1B, UBE2D3, PSMB4, HYOU1, YWHAH, COXFA4, NDUFS4, TOMM20, IER3IP1, RPN2, SLC25A5, ATP5ME, PSMB1, RPS6, RPL38, RPN1, TPM2, PTBP1, COX6C, PFDN6, HSPD1, MRPS23, ATP5MJ, HNRNPA3, POMP, PDGFA, NDUFV2, IMPDH2, RPL8, PSMA5, MPC2, LSM12, EEF2, TMED10, NDUFB4, DAD1, RPL22, ARPC4, TCF12, RAB6A, MAGOH, DOHH, SNRPE, MSN, CALM1, COL4A1, DNAJC7, HNRNPU, DBI, SSB, HSPB1, POLR2E, EIF2S1, SPCS3, HSPA5, RPL13, GHITM, GPX1, PLS3, MRTO4, PPIA, PSMA7, TXN, H3-3B, NDUFA10, EIF6, RPS3A, RPL39L, PPP1CA, EIF3E, RPL24, CCT6A, SKP1, THOC7, VCP, MBNL3, DCTN2, LDHB, ROMO1, POLR2I, BRI3, NUCLEOLIN, MRPL23, SAP18, PNN, SF3B6, RDX, UQCRHL, FHL3, MRPL12, TNNC2, TPM3, RPS10, MRPL33, EIF4G2, RPS4Y1, EMP1, RPIA, EIF1, DNAJA2, UQCRQ, RPL36, ZC3H13, EBNA1BP2, OAZ1, PSMA4, TMED2, RAN, SH3GLB1, PRPF8, NDUFV3, SNRNP27, NDUFB3, NDUFB2, PSMC2, RALBP1, NT5DC2, RPS7, FAU, MICOS10, ATOX1, ATIC, SRP72, RBIS, PSMA3, RPL22L1, CCT5, MRPL27, SVBP, CHMP4B, FDPS, RPL9, RPL17, PSMB2, PRPF40A, SPCS1, GLRX3, RPL21, RTF1, CST3, MYH9, EIF5A2, TIA1, SUMO2, FGFR4, PSMA6, PSMB3, EIF3L, AKAP9, PSMD1, PTP4A2, VIM, EIF3A, COX6A1, NDUFB7, HINT2, NHP2, PRKAR1A, TNNI2, ITGB1, CD99, CCT8, PDGFD, UQCRC2, HNRNPDL, ACTG1, SSR2, RPS27A, PPIB, NOP16, RPS2, RPL10A, PFDN2, ATP5F1B, PNISR, KARS1, GPX3, SLIRP, CDV3, BZW1, NOP53, RALA, NME2, HSP90B1, PSMA2, PRDX1, PSMD4, MYOG, EIF3H, GPC1, RPL18A, TPI1, CIAO2B, SRSF11, SNRPD3, RPL14, CD47, GLRX5, NDUFC2, HSPA9, RPS16, GADD45A, EIF5B, ANXA2, DYNLRB1, MRPL24, RAD23A, GCLM, RPL31, RPL7L1, RPL3, CSNK2A1, KDELR2, ZNF207, ABHD14B, ETFA, PSMC5, ZNF706, SEC61G, RPS13, SET, GSTM3, PIN4, UCHL5, RPSA2, DYNC1H1, RPL29, MDH2, NDUFA12, UBE2N, ENO1, NOP58, GPI, NDUFB6, SELENOK, GAPDH, KPNA4, TBCA, CSNK1A1, CTSV, SUMO3, MAPRE1, EIF3I, MRPL9, RPL27, GRN, PSMC6, EIF2S2, CAPZA1, LUC7L3, SNAPIN, AHSA1, NDUFA6, TCOF1, SMARCA2, TMSB15B, SMARCA5, PSMB7, TBL1X, COPB2, BSG, UBE2D2, ATP5F1C, ATP5PD, NCOR2, JMJD1C, PSMD12, PSMD3, ZC3H15, GPX4, PHB1, LAMTOR2, NDUFA5, COX7B, NDUFS5, UBA52, SOD1, MRAS, EEF1B2, APLP2, RPL35A, LAMB1, IPO7, HMGB1, HMGB3, ENY2, ALDOC, MRPL57, UQCRB, DKC1, HDAC2, KHDRBS3, SNRNP25, RPL37, H3-5, SMDT1, SUPT4H1, RBM10, UBL5, RPLP0, RPL5, RPS21, URM1, ABCE1, NUDT16L1, PGLS, UQCR11, ZNF593, OCIAD1, RPL23, TPT1, EEF1A1, HM13, TCP1, DDX46, PFDN4, COX17, MYH10, RPL23A, ATP5MK, RPL4, PDCD5, BCAP31, PLOD1, RPS19, RPS12, MRPL28, ATP5MF, ZEB1, RPS29, TIMP2, PRDX4, PABPC1, RNH1, ATP5F1D, MRPL35, NPM1, PPIG, LAMTOR5, EIF5, FAM133B, ATOH8, UBE2F, COPE, NDUFA8, PRDX3, NDUFB1, PDIA3, YBX1, HNRNPH2, VDAC2, SPTAN1, RPL36AL, PSMC3, MAIP1, RPLP1, MRPS21, NOP56, ARCN1, EIF3M, SERP1, COL5A1, CDC5L, RPL26L1, CAPRIN1, SMARCE1, TOMM6, EIF3G, NSA2, ASNS, PRRC2C, NDFIP1, ATP5PF, TIMM13, MRPS33, TMEM9B, HDGF, CALM2, EIF2S3, HNRNPA2B1, HNRNPH3, AP3S2, NASP, NUCKS1, NMRK2, NDUFAB1, PPA1

Column: CPR-57-e13545-s005.xlsx-muscle_progenitor_vs_myocyteSJ-label
Genes (11): TPM1, FHL3, RPS24, ANXA2, RBM24, SRSF7, PLS3, TPM2, CCT8, CAPZB, SRRM1

Column: CPR-57-e13545-s005.xlsx-muscle_progenitor_vs_myotubeSJ-gene_short_name
Genes (649): CALM2, CBX3, PFDN1, PSMA5, NDUFAB1, PRKAR1A, TXNDC17, S100A10, FTH1, RPS2, ACTB, NOP53, H3-5, RPL36, PSMD14, SDHAF2, TMEM258, PSMC2, TMEM9B, SLC25A6, ALYREF, RPL32, BTF3, GADD45B, SEC11A, NDUFS4, COX4I1, COX6C, OLA1, CD99, NDUFA13, METAP2, GSTM3, EIF3H, EMP1, SAT1, RPL35A, NDUFA10, RPS8, NDFIP1, SSB, NTMT1, CHMP4B, MCTS1, SERBP1, RPL6, TCP1, RAB6A, PSMC3, COL1A1, MAGOH, NDUFV3, RAD23A, LAMTOR5, KDELR2, RPN1, UCHL5, PSMA7, DST, TMED10, CANX, AHSA1, COX6A1, EIF3E, PSMB4, TMT1A, MRPL57, ATP5MC1, RPS13, FAU, THOC7, LDHB, ATP6V0C, SNRPD1, KPNA4, ARCN1, PFDN5, TMSB4X, AKAP9, NIP7, RPL14, MYOD1, PFDN6, RPL18A, RPL26L1, CD81, PPIL1, ID1, GLRX3, RPL37A, EEF1D, PPFIBP1, COL4A1, SNRNP25, HM13, RACK1, BSG, MYL12A, SPCS3, VDAC2, COX5B, GTF2A2, RALBP1, HDAC2, BASP1, NOP58, IMPDH2, PIN4, ATP5MJ, GPC1, DDX46, PRDX3, SDF2, TIMM10, RTF1, PLOD1, RAB2A, DNAJC7, IFRD1, BCAP31, ATP6V1D, PPP1CA, NDUFB3, RPS20, ZEB1, MRPS33, CCT5, BTF3L4, PSMB3, TNNC2, COL5A1, BZW1, MRAS, GPX3, RPS29, EFHD1, CCND1, RPL11, AARS1, WIPF1, SNAPIN, NDUFA6, UBE2D2, RPS7, ANXA2, ARL6IP5, NDUFB1, SH3BGRL, HNRNPAB, EIF4EBP1, PSMA4, PACSIN3, LSM12, TPT1, RNH1, SSBP1, DNAJC2, OAZ1, SRSF11, HNRNPH2, ATP5PF, TMEM223, RPL39L, UBE2D3, ATP5MC3, YBX1, COXFA4, RPS11, HSBP1, JPT1, PHLDA2, H3-3B, NDUFS7, PTP4A2, ROMO1, ATP5F1D, PGK2, NHP2, BIN1, MYOG, SRRM1, CAPZB, ATP1A1, NASP, SRP9, RSL24D1, COX7B, BZW2, GCDH, POLR2L, HNRNPA2B1, SRP14, VAPB, RPL15, RPS23, CNOT9, RPLP2, COX5A, DYNLRB1, CAPRIN1, NDUFV2, NUS1, EIF1AX, SNRPE, CDV3, NACA, ATP5PB, MRPL16, EBNA1BP2, POLR2E, EIF3M, HSPE1, ZNF706, UQCR11, NDUFA5, VCP, MAIP1, HNRNPA1, SUB1, NDUFB2, RPL8, REEP5, RPL5, RDX, TNNC1, HSPA5, SFPQ, NSA2, PSMB6, RPL12, GAPDH, EIF4A3, COX7A2, HDLBP, WDR3, ZNF207, UBE2F, PRRC2C, GNG5, NDUFB9, MYH9, CCT6A, ACO2, URM1, THYN1, CAVIN4, ADH4, MRPL18, SEC61G, PDCD5, ZNF593, RPS15, NDUFS5, RPL10A, ARGLU1, ACP1, RPSA2, NDUFS2, MYH10, CTSV, MRPL33, MRPL43, SET, RPS24, NDUFB6, LMNA, PSMA6, SLC25A3, ARPC2, CAPZA1, FGFR4, KPNB1, RPL3, CIAO2B, TXN, ILF2, PAFAH1B1, CALM1, SNRPD3, NAP1L4, CSNK1A1, MRPL27, MRPL51, TRAM1L1, MRPL23, GADD45A, GTPBP4, RPS28, APLP2, UBL5, U2AF1, SMDT1, PHB1, MCRS1, CCT2, CYCS, RPS14, RPS3A, TMED2, TGFB2, TPM1, NMRK2, STMN1, HSP90AA1, ASNS, HSPA9, LLPH, MRPS21, ACTG1, PDCL3, HSPD1, AIMP1, TAX1BP1, MRPL24, SPCS1, PNISR, NDUFS3, SYNCRIP, RPS6, SSR2, EIF3I, RPL27, COMMD4, COPE, RPL9, RPL4, AP3S2, PSMD7, PSMB7, RPL35, NEXN, FKBP1A, BRI3, PPID, PRDX4, FXYD6, SNRPF, RAB7A, HSPA8, ETFA, RPS17, TCF12, SNU13, EPRS1, LAMTOR2, TNNI1, PSMD2, PSMA2, EIF5B, PSMA3, IPO5, HYOU1, RPL30, RPLP1, PPIB, MICOS13, SAP18, TGFBI, RPL37, PFDN2, MPC2, DDX27, TIMP2, GSPT2, PSMC6, PNN, SUMO2, TOMM7, MYBPHL, BUD31, ARL1, FKBP3, HNRNPA3, ATIC, PSMD4, CWC15, NUTF2, TCOF1, MICOS10, NAP1L1, SUMO3, THRAP3, PABPC1, RPS19, SOD1, EIF3F, PPA1, EEF2, NOP56, RPL22L1, TOMM6, YBX3, NDUFB10, PSMC1, RPS27A, TBL1X, MYL1, DBN1, SERP1, TPM2, WAS, HNRNPU, NDUFA8, EEF1B2, CHMP6, UQCRC2, EIF5, EIF3D, DAD1, EIF6, FAM133B, RPL38, NME2, ACTC1, SPTBN1, EIF3L, HINT2, ATRX, CST3, ARPC1A, ATP5ME, PPIG, NDUFB8, DCTN2, ATP5F1C, TOMM20, CDC5L, MAPRE1, RPS16, DKC1, SVBP, TRA2B, TBCA, GLO1, ALDOC, APC, RPL36AL, SH3GLB1, RBM38, SLIRP, PSMD1, ATP5MF, UQCRHL, UQCR10, UQCRB, GRN, ITM2A, ENO1, NDUFS8, TRIM54, EIF3A, MRPL9, HMGB3, SEC61B, COX7C, PPIA, TPI1, ATOH8, MRPL44, NIFK, DLGAP4, MANF, POLR2I, COPB2, FXR1, HMGB1, ACAA2, HSP90B1, PSMD3, ERH, PPDPF, RPL29, PRELID1, SELENOK, CSRP2, FABP3, EXOSC1, S100A6, TMSB15B, RBM24, C1QBP, CDH15, MSN, EDF1, TIMM13, MOB4, CKB, H2AZ1, SKP1, MRTO4, NUCLEOLIN, MYMK, CHURC1, UBE2N, DES, SNX1, RPS4Y1, TUBB6, HNRNPR, RPL23A, MRPL28, YWHAH, PRDX1, PSMB1, HNRNPH3, PSMA1, DYNC1H1, ECI1, ATOX1, RBX1, NDUFC2, RPL34, NDUFA12, CRYAB, MDH2, EIF3J, USO1, NCOR2, RPS12, SPTAN1, ITGB1, RAN, RPL17, HNRNPDL, UBE2Q1, MBNL3, UBE2G2, SLC25A5, RPS10, GLRX5, RPL31, RAB24, NUDT16L1, RPLP0, TPM3, KIF1B, SUGT1, GNL3, MT4, ATP5PD, KARS1, RPS15A, RPL23, EIF3G, ATP5MK, NUCKS1, CDH2, PDGFD, COX17, VIM, NPM3, RBM10, UBE2L3, CD47, DNAJC8, RPL21, RPL13, MDK, RPL22, HDGF, UBA52, ANKRD1, UQCRC1, DSTN, CCT8, DBI, RPL19, GPI, ACAD9, FERMT2, EIF2S1, IPO7, ZC3H15, EIF2S2, GPX4, PLS3, GHITM, PNRC1, PRPF40A, PSMB2, CSNK2A1, SNRPN, YWHAB, RPL7L1, PSMD6, MRPS24, EIF2S3, RPL24, EIF4G2, DOHH, ABCE1, POMP, HSP90AB1, PFDN4, ARPC4, SNRNP27, CACYBP, RPL27A, FHL3, UQCRQ, TOMM40L, DDX5, TNNT2, CSRP1, EIF5A2, TIMM17B, GCLM, HSPB1, BRD7, EIF1, NDUFB7, H2AZ2, TNNI2, NPM1, RAB1B, MYL9, RANBP1, RPS3, STMP1, EEF1A1, CDKN1B, FDPS, RPL7A, ATP5F1B, PARP1, MRPL35, ANP32B, DNAJA2, PSMD12, SRSF7, CFL2, DNAJB2, HYPK, NOP16, SMARCE1, RBIS, MRPL12, PGLS, TNNT3, PAIP2B, LUC7L3, PDIA3, PSMC5, POLR2F, NDUFB5, RPS21, NDUFB4, MYL11, RPL7

Column: CPR-57-e13545-s005.xlsx-muscle_progenitor_vs_myotubeSJ-label
Genes (11): TPM2, RPS24, HM13, NEXN, TPM3, FHL3, CCT8, TPM1, CAPZB, SRSF7, NACA

Column: CPR-57-e13545-s005.xlsx-muscle_progenitor_vs_myofiberSJ-gene_short_name
Genes (640): POMP, GRN, RPL22L1, MAP3K7, COX6C, MCRS1, RPL21, OCM2, RBM38, NOP53, GLRX3, MYOZ2, CSRP1, NDUFB10, RPS6, CAVIN4, AARS1, EIF3D, GAPDH, RNF122, YWHAE, IMPDH2, OTUD6A, ATP5MC1, RPL23, EIF3E, NDUFB6, CYCS, TOMM40L, DYNLRB1, PDIA3, CDV3, UBE2D3, SAT1, CKB, MRPS21, ARPC2, PSMC5, CHURC1, PRDX4, DLGAP4, RSL24D1, ASNS, FXR1, COL1A1, PPFIBP1, ACTB, KARS1, RPS16, NPEPPS, NDUFB5, EIF3L, GPX3, H3-5, ID1, MRPL23, GTPBP4, NDUFB2, ADSL, KIF1B, NOP58, DPY30, LAMTOR5, RPS19, TUBB6, GPX4, MRPL43, GSTM3, TXNDC17, RPL34, TNNC1, PFDN5, ATP5MC3, CHCHD10, LAMTOR2, COX6A1, YBX3, UBE2L3, DES, MYOG, EEF1B2, MRPL57, CAPRIN1, ETFA, TIMM10, SERBP1, NDUFA5, RPL27, PFDN2, EIF6, COL5A1, NDUFS8, SNRPD1, PNRC1, SDHAF2, ATP5MJ, RPS28, RPS27A, DOHH, RPS3A, MRPL12, ATIC, CCT5, HMGB1, H2AZ1, PRPF40A, DNAJC8, RPL27A, RACK1, SDF2, TBL1X, NDUFB8, COX7B, SNRPF, TBCA, CWC15, SREBF2, MICOS13, EEF1D, SEC61G, SVBP, EPRS1, PPP1CA, OAZ1, TCOF1, GADD45A, TMEM258, MICOS10, PMP22, RALBP1, NMRK2, APLP2, HSPA8, RPL18A, RPL14, WAS, PPDPF, LDHA, BASP1, NDUFA10, PSMB4, UQCRC1, ATOH8, NACA, HSBP1, METAP2, DST, PSMC6, ATP5ME, NDUFB9, EDF1, RPS15A, THYN1, TIMM17B, SSR2, UBE2H, DDX5, BSG, CBX3, RDX, PSMB7, ROMO1, MYH10, SPCS1, CRYAB, EEF1A1, SEC61B, RPL7, GSPT2, ATP5PD, YWHAB, SH3BGRL, PABPC1, HNRNPR, HDLBP, SOD1, RBM24, NUCLEOLIN, PHLDA2, NTMT1, RPLP2, CD81, DYNC1H1, MRPL33, CST3, ARGLU1, PSMD3, COX7A2, RPS17, EIF4EBP1, GNL3, AP3S2, PSMD12, DNPEP, TMSB4X, SRSF7, NAP1L1, CCND1, TPT1, NEXN, MYL9, MRTO4, KPNA4, NDUFS4, CCT8, CALM1, RPS21, RPS20, SUMO3, ANKRD1, NDUFA13, NDUFA8, FAM133B, SLIRP, TPM2, EIF3F, SFPQ, TNNC2, EIF3I, MRPL24, ITM2A, THOC7, PPIB, SYPL2, NDUFB4, MICALL1, NCAM1, TNNI2, ACTA1, MRPL51, UBE2D2, STMP1, ENO1, RBIS, REEP5, PDIA6, RPS10, TIMM13, EIF3M, RPS8, CYBA, MRPL27, CDC5L, RPLP0, RPL22, GNG5, POLR2L, RPL39L, MSN, HNRNPU, RPL26L1, SNRNP25, ATP5F1D, MYMK, ARL1, HDGF, PACSIN3, NIP7, IPO7, EIF3H, PDCD5, RPL3, ACP1, C1QBP, NDUFC2, SPCS3, GPI, S100A6, ARCN1, CDKN1B, MRPL9, BTF3L4, MRPL28, PSMA7, DNAJA2, NUDT16L1, ATP5F1B, NSA2, ACTC1, PDCL3, EIF3J, HSPA5, MYL1, SKP1, RPS3, TMED10, RPL36AL, EIF5, CCT2, MRPL16, SET, BIN1, TMED2, MT4, PSMA2, RPL37A, COPE, NDUFAB1, THRAP3, CACNG1, NPM3, ALYREF, TXN, HNRNPH2, CAPZB, VCP, COX5A, SMYD1, MRPS33, APC, DNAJC7, PSMD4, COX7C, UBA52, DBNDD1, RAB2A, HM13, RPS15, MAGOH, RPL5, RPL31, PSMD7, SLC25A3, BTF3, COX4I1, EIF2S3, NDFIP1, CDH2, HNRNPAB, PSMD1, ANP32B, PPIA, MYBPHL, PSMC1, TNNI1, SNRPN, RPL10A, PLS3, TOMM6, PRKAR1A, AIMP1, NDUFS5, FAU, PDGFD, S100A10, UQCRC2, PSMD6, FKBP3, PSMA5, ATP6V0C, HNRNPA3, YWHAH, DKC1, HNRNPH3, RPL35A, NCOR2, NOP56, RAB1B, HSPD1, HSPE1, MYH9, RPL9, UQCRHL, ACAA2, HNRNPA1, LMO7, MRPS24, TPM3, GADD45B, NDUFS2, RPL15, USO1, ATOX1, RPS13, ZC3H15, MBNL3, CDH15, SNRPD3, RPL19, NUCKS1, S100A1, CANX, SSBP1, STMN1, BZW2, NPM1, RPS2, FXYD6, PLOD1, HYPK, PAFAH1B1, CSNK2A1, RPL32, KPNB1, NUS1, HSPB1, RAB6A, FKBP1A, TGFB2, PPIL1, MVD, ZNF593, DBI, UCHL3, TPM1, COMMD4, TOMM7, DNAJC2, MAPRE1, COX17, HDAC2, RPS11, MCTS1, BCAP31, BRI3, CD47, PGLS, IER3IP1, POLR2I, SNRNP27, RAN, PRRC2C, H2AZ2, PSMA1, PSMB6, RPS12, SRP9, ACAD9, NDUFS3, PSMC3, SLC25A6, PNISR, COXFA4, MRPL35, ECI1, TMSB15B, RPL17, SMARCE1, UQCR10, UQCRQ, VIM, RPS24, UBL5, PFDN1, DMD, VDAC2, GHITM, SYNCRIP, EIF2S1, FABP3, URM1, RAB7A, UBE2N, NHP2, TCP1, PNN, MDK, SLC25A5, EBNA1BP2, RPS23, NDUFB1, RPL6, MAIP1, NME2, PSMA4, POLR2F, DCTN2, RPL24, RPL36, RPL7A, CD99, BZW1, SAP18, ZNF207, SNRPE, ALDOC, RPSA2, CHMP4B, ATP5PF, NDUFV3, SELENOK, MDH2, FTH1, ATP5PB, EIF2S2, SSB, RPL30, EIF3A, CCT6A, NDUFA12, CALM2, PSMC2, JPT1, ARL6IP5, GPC1, DAD1, COL4A1, NDUFA6, HSP90AA1, FERMT2, HSP90B1, CACYBP, TMEM9B, GCLM, LDHB, MYL12A, RPL23A, SPTAN1, UCHL1, SNU13, ERH, EIF3G, RPL7L1, LLPH, ADH4, PIN4, UBE2F, RPL8, NDUFB7, TMEM223, PPA1, CLTB, MYH15, ARPC1A, PHB1, GLO1, HYOU1, EEF1A2, RAD23A, HINT2, COX5B, VAPB, INSIG1, TIMP2, CFL2, NDUFS7, CCDC88C, PPIG, TOMM20, RPL11, IPO5, EIF4G2, EIF1AX, HNRNPA2B1, PSMB1, RPS14, POLR2E, PAIP2B, IFRD1, RPLP1, NDUFB3, TAX1BP1, TPI1, UQCR11, H3-3B, PARP1, CIAO2B, SPTBN1, SH3GLB1, RPS29, ANXA2, ILF2, BUD31, EIF5A2, MPC2, TNNT3, SERP1, NDUFV2, RBX1, PSMA3, ZNF706, PSMB3, EXOSC1, DBN1, FDPS, ARPC4, ATP1A1, SMDT1, MYL11, UQCRB, RPS4Y1, MRPL44, MRPL18, RPL4, PRDX3, PSMB2, MYL10, RTF1, PSMD2, AKAP9, CAVIN1, RPN1, GLRX5, PTP4A2, HSPA9, YBX1, RNH1, PFDN6, SUB1, NOP16, AHSA1, RPS7, MANF, SNAPIN, EIF5B, PRDX1, ATRX, ACTG1, TNNT1, PHKG1, PSMA6, ATP6V1D, RPL13, SRP14, PRELID1, RPL37, ITGB1, RPL35, RPL12, ATP5F1C, PSMD14, RPL38, HNRNPDL, U2AF1, ATP5MK, ATP5MF, TCF12, MRAS, HSP90AB1, HMGB3, SRRM1, SUMO2, CAPZA1, RPL29, PGK2, EIF1, EEF2, TRIM54, TNNT2, DSTN

Column: CPR-57-e13545-s005.xlsx-muscle_progenitor_vs_myofiberSJ-label
Genes (8): RPS24, HM13, NCAM1, CAPZB, TPM2, NACA, TPM3, CCT8

Column: CPR-57-e13545-s005.xlsx-prolife_vs_myoblast1SJ_expre-gene_short_name
Genes (771): SKP1, GLOD4, PHPT1, ZC3H13, MYF5, HTRA2, ZC3H15, PFDN2, HSBP1, RFC4, DSTN, SURF6, JMJD1C, NUSAP1, MRPS5, PDGFD, PMP22, RCHY1, MRTO4, ROMO1, MRPL40, PSMA1, BCAS2, SLC25A6, ETFA, LAMTOR2, ITGB1, ARGLU1, RPL35A, TRA2B, IER3IP1, COX7A2, VCP, ATP5F1B, DYNLRB1, NDUFA6, RPS28, FKBP1A, TXN, STMN1, EIF6, NDUFB10, BCAP31, EIF3F, RPN2, RPS19, NUCKS1, SEC61B, RNH1, DDOST, SMARCA5, DOHH, CSDE1, TFDP2, NPM3, NOP56, GPI, GSTM3, NSA2, DNAJC8, PSMB7, GRN, CDC20, CWC15, RTF1, RPL3, VIM, AKAP9, NOP14, TOP2A, PGLS, NDUFS8, BAZ1B, RUVBL2, DCN, FTH1, UBA52, BRD7, RPL36, OLA1, PCNA, SLIRP, PRPF8, PDCD5, EIF1AX, GTPBP4, CCT8, PSMA4, NDUFB9, MATR3, EIF3D, SMDT1, PRPF40A, ACTB, MRPS26, NDFIP1, SLC25A5, DBI, POLR2E, PPIG, THRAP3, SNRPN, ANXA2, PDIA3, RAD23A, GHITM, ATOH8, UBB, NOP58, NAP1L4, MED28, ASF1A, ATP1A1, CAPRIN1, RPL19, RPS13, TIMM13, PSMB1, MRPS31, RPL27A, ABCE1, TPT1, LSM12, RSL1D1, BCLAF1, PRELID1, RPL34, GLRX5, RPS15, RPL24, UBE2N, ATP5ME, UBR7, PSMD7, USP14, COX7C, H3-5, ATP6V0C, NUDC, PSMC2, CKAP2, NDUFA12, HSPA5, COX6A1, RPL11, TMSB15B, DDX27, PDIA6, UQCRC1, COX4I1, CTPS1, RPS3A, RPL4, CDC5L, COL1A1, TPR, NDUFA2, PRDX3, RASSF1, TOMM7, IMP4, TIMM17B, NUDT16L1, GSPT2, PPDPF, PPA1, MRPL44, TMEM223, SRSF3, RBBP4, HPF1, PSMC3, S100A10, YBX3, SNX1, CNPY3, KPNA4, PSMC1, NDUFB1, TMED10, LMNA, SNRNP27, RPLP0, PFDN4, PRDX1, RPS6, DNAJC2, OAZ1, ATRX, SMC3, XPO1, FGFR4, PDS5B, ARPC2, SEC61G, SPCS3, RACGAP1, RSL24D1, FXYD6, NASP, HMGB2, STMP1, CDKN1B, NDUFC2, PSMD2, BUD31, PSMB3, PNN, PSMB6, RWDD1, YBX1, HNRNPA2B1, PARP1, EMP1, POLR2I, ACAD9, SRRM1, HMGB3, EIF3L, MRPL23, BIRC5, NHP2, MRPL27, RPL36AL, TIA1, HDGF, RPN1, CDH15, HSPA8, PSMA3, SMARCC1, NMRK2, BZW1, RPL23, MRPL18, PSMD3, EIF5B, EIF4EBP1, FAM133B, DNAJA1, LYAR, CALM2, UBE2D2, RPL9, HNRNPH2, EEF1A1, PPIH, PPFIBP1, IMPDH2, YWHAB, TMED2, MRPS21, EIF3G, CAPZA1, FAU, TARDBP, GPX1, SNRPE, EIF2S1, CPLANE2, S100A6, MRPS33, MRPL12, COL6A3, PSMD12, TIMM44, SREBF2, EEF2, XPO7, IPO5, YWHAE, HNRNPD, HSP90B1, SH3BGRL, NUS1, EIF4A3, RPS14, GNAI2, RPL7, SERP1, NDUFS5, AHSA1, ANP32B, ZNF706, DSN1, HYPK, SEC11A, THOC7, SRP72, SYF2, SMARCA2, TXNDC17, H2AZ2, ATP5F1C, GTF2A2, RPL21, COL5A1, ATOX1, TMED5, MPC2, S100A11, NCOR2, COPE, LDHA, GRPEL1, RPS21, PRDX4, KIF4B, RAB6A, RPL32, RAN, LLPH, ACTR3, EPRS1, TBL1XR1, ZEB1, SPTBN1, GCSH, PHLDA2, TALDO1, EBNA1BP2, SMC2, SF3A3, EEF1B2, TPM3, PPIL1, EIF3A, POLR2L, KPNB1, CLNS1A, DDX1, AARS1, BZW2, TAX1BP1, UBE2D3, KDELR2, SRSF7, RPL15, UBE2Q1, NUCLEOLIN, CKB, RPS11, NDUFV3, ASNS, SMC4, BUB1B, FKBP3, SDHAF2, UCHL5, HINT2, BRI3, ATP5MC1, REEP5, PSMD6, SPEN, GAPDH, ATP5PD, NIFK, RPL30, RPS3, MAGOH, TNNC2, CHMP4B, EIF3I, COXFA4, LSM3, PSMB4, AURKAIP1, POMP, PPIA, SYNCRIP, RPL7L1, UBE2G2, UQCRQ, MRPL48, RBMXL1, RPL23A, TCP1, PSMC5, FXR1, AIMP1, SERPINE2, NUP85, CCT5, SSRP1, ANLN, NDUFS7, RPL10A, SAP30, KPNA2, LBR, PAFAH1B1, SUMO2, INCENP, EIF2S3, ATP5F1D, GNAI3, HNRNPH3, U2AF1, ATP5MJ, NOP16, SERBP1, DAZAP1, MYH10, NSMCE3, RBIS, RPL27, CCT7, TIMP2, CASC3, PRRC2C, PPP1R9B, TRAM1L1, PSMD4, HSPE1, MRPS11, SUB1, PFDN5, EIF4G2, NDUFAB1, LUC7L3, JPT1, RBM39, RPL14, MANF, NDUFB8, TNNI2, PTBP1, DEK, PHB1, MRPL43, RPLP1, CALM1, PSMB2, HYOU1, CANX, AURKA, MRAS, MRPL51, GNL3, GNG5, EEF1D, IPO7, COX7B, CENPE, HNRNPA3, PFDN6, HSP90AB1, RALBP1, MRPL57, TCOF1, NPM1, MYH9, CHURC1, ADH4, CBX3, SAP18, PSMA2, DYNC1H1, SPTAN1, RPL31, URM1, CSRP1, TMSB4X, APLP2, ENO1, BUB3, MRPS23, BRD2, COX6C, NOP53, ILF3, ENY2, SUMO3, OASL, STOML2, PUM1, RPS2, COMMD4, IFI6, SPC25, TPI1, TPX2, MRPS28, CST3, IFIT5, EIF3E, HNRNPU, LSM5, RPL6, EIF3J, RPL37, COMMD3, NDUFB6, GLRX3, CDK1, CAPZA2, ALYREF, ATP5MC3, HSP90AA1, NDUFB3, RANBP1, ARPC4, C22orf39, NDUFB2, CCNB1, RPL22L1, CTSV, SSBP1, WDR3, SRP14, MRPL35, CAPZB, CSRP2, CACYBP, SOD1, MRPL9, RPL22, ARL1, RBX1, PSMA5, SLC25A3, RALA, VCAN, MICOS13, THYN1, RAD21, NUDT21, RPL29, TPM1, SNRPD3, LAMTOR5, ACTR6, CHCHD10, EIF5, POLR2F, NDUFB5, HM13, HDLBP, PSME3IP1, NDUFV2, UBE2C, RPS7, SNAPIN, HMGB1, IFT20, NUTF2, TBL1X, RANGAP1, ALDOC, RPL5, NDUFS2, PPP1CA, DNAJA2, RPS10, RBM24, ACP1, UBE2F, HNRNPR, SIVA1, SNRPF, RPL26L1, MDH2, RACK1, RPS15A, RPS16, SPCS1, CENPF, RPL13, PPID, CYCS, CD81, EIF1, HP1BP3, DRG2, RPS4Y1, RPSA2, EDF1, PENK, GLO1, MRPL28, COX5A, COPB2, ATP5MK, TCERG1, TOMM20, UQCR10, SNRPB2, THY1, LAP3, ZNF593, UQCR11, UQCRB, UQCRHL, DLGAP4, H3-3B, MRPL33, USP1, TGFB1, NME2, AKIRIN2, CORO1C, CDCA3, CCT2, RPS29, HSPB1, RPL7A, RPL37A, EIF3M, ANXA5, RPL39L, RBM10, NDUFA5, CD99, NDUFA13, SRSF11, PPIB, PSMC6, CSNK1A1, BTF3L4, CSNK2A1, ARPC1B, PLOD1, MAPRE1, PAPOLB, ZNF207, METAP2, ID1, ZMAT2, HDAC2, NDUFA10, TPM2, TBCA, PRKAR1A, PSMD14, RDX, NIP7, DNAJC7, ZNF326, CLTA, SET, DUT, HSPD1, RPL17, OTUD6A, DDX5, MCTS1, RPS8, NAP1L1, GCLM, EIF5A2, CDV3, CD47, NACA, RPL8, CCND1, PFDN1, HNRNPAB, ATP5PF, ATP5PB, SNRPD1, PSMA6, BTF3, FMC1, BSG, ILF2, DPYSL3, PGK2, NTMT1, PSMA7, SVBP, NDUFB4, PABPC1, RPL38, ARCN1, FUBP1, SFPQ, PTP4A2, RPLP2, RPS20, RPS24, NDUFS3, SKA2, RPS12, KNSTRN, MCRS1, GPX4, ARPC1A, TUBA3E, RPIA, UBL5, ACTC1, SELENOK, NDUFA8, RPL35, TACC3, ATIC, H2AZ1, DDX46, RNF130, TOMM40L, DKC1, RARS1, SMARCE1, COL1A2, PIN4, MSN, EIF2S2, UHRF1, HNRNPA1, CDC25B, UQCRC2, SSR2, ERH, VAPB, GPC1, TMEM9B, SRP9, SSB, NUF2, C1QBP, HNRNPDL, RAB2A, DAD1, RAB1B, TOMM6, DCTN2, COX5B, RPL18A, FDPS, COX17, MAIP1, HSPA9, NDUFS4, RPS23, MRPL24, PNISR, TMED7, RAB7A, KARS1, RPS17, PNRC1, LDHB, MRPS24, SDF2, MBNL3, ACTR2, RPS27A, ACTG1, TCF12, COL4A1, EIF3H, MICOS10, SUPT4H1, CCT6A, TMEM258, CNOT9, RPL12, TIMM10, SF3B6, ELOF1, ASPM, VDAC2, BASP1, MYL12A, PSMD1, EIF3B, SNU13, NDUFB7, HMGN4, ATP5MF
